Paper: PMC10063208
Gene lists read by software from the paper's tables and supplementary files (Rummagene). Names were converted to human gene symbols, whatever the organism studied; row order is not kept.

Column: Table_4.xlsx-ACRG-Unnamed_9
Caption: Click here for additional data file
Genes (1262): A2M, AADAC, ABHD14A-ACY1, ABI3BP, ACE2, ACKR1, ACKR3, ACKR4, ACSL5, ACTA2, ACTC1, ACTG2, ACTN1, ADAMTS1, ADAMTS12, ADAMTS2, ADAMTS3, ADARB1, ADGRA2, ADGRD1, ADGRF5, ADGRG7, ADGRL4, ADH1C, ADM, ADTRP, AEBP1, AGMAT, AGPAT5, AGTR1, AHCY, AHCYL2, AHNAK2, AIDA, AK2, AKAP1, AKAP12, AKR1B10, AKR7A3, AKT3, ALDH1A3, ALDH3A1, ALDOB, ALOX5, AMIGO2, AMOTL1, ANGPT1, ANGPT2, ANGPTL1, ANGPTL2, ANK2, ANKRD22, ANKRD40CL, ANKRD50, ANOS1, ANTXR1, ANTXR2, ANXA1, ANXA10, ANXA5, ANXA6, AOC3, AOPEP, AOX1, AP1S2, APOD, AQP1, AQP3, ARHGAP29, ARHGAP6, ARHGEF10, ARHGEF26, ARL14, ARLN, ARMCX1, ARMCX2, ARRDC3, ARRDC4, ASB2, ASB5, ASPHD2, ASPN, ATF3, ATL3, ATP10A, ATP1A2, ATP2B4, ATP5F1A, ATP5F1B, ATP5MC1, ATP5MC3, ATP5PB, ATP8B1, ATP8B2, ATXN1, AURKA, AUTS2, AXDND1, AXL, BAG2, BARX1, BCAT1, BCHE, BCL2L14, BCL2L15, BCL6, BEX3, BEX4, BGN, BHMT2, BICC1, BLVRA, BLVRB, BMPR1B, BMPR2, BNC2, BNIP2, BNIP3, BNIP3L, BOC, BPIFB1, BRI3BP, BTNL8, BZW2, C11orf96, C12orf57, C14orf132, C1QBP, C1QTNF2, C1QTNF3, C1QTNF5, C1QTNF7, C1R, C1S, C1orf116, C1orf198, C1orf54, C3, C3AR1, C3orf70, C3orf80, C4A, C6orf58, C7, C8orf88, CA1, CA13, CA2, CAB39L, CACNA2D1, CACNB2, CALD1, CALML4, CALU, CAMSAP2, CAP2, CAPN6, CASK, CASQ2, CAV1, CAV2, CAVIN1, CAVIN2, CAVIN3, CBX6, CBX7, CCDC146, CCDC25, CCDC3, CCDC69, CCDC71L, CCDC80, CCDC9B, CCL2, CCL21, CCL25, CCL28, CCL8, CCN1, CCN2, CCN4, CCNA2, CCNB1, CCNB2, CCT3, CD109, CD14, CD200, CD24, CD248, CD44, CD59, CD81, CD93, CDC20, CDC42EP3, CDC42EP5, CDC50B, CDCA3, CDH1, CDH11, CDH19, CDK1, CDK14, CDO1, CDS1, CDT1, CEBPA, CEBPB, CEBPD, CELF2, CEMIP, CENPU, CENPV, CEP112, CEP15, CEP170, CES1, CES2, CFD, CFH, CFL2, CGN, CGNL1, CHAC2, CHCHD10, CHMP4C, CHN1, CHRDL1, CHRDL2, CHRNA3, CHST15, CILP, CKAP2, CKMT1A, CLDN18, CLEC11A, CLEC2B, CLEC5A, CLIC4, CLIP1, CLIP4, CLMP, CMBL, CMTM3, CMTM4, CNN1, CNN3, CNRIP1, CNTN1, COL10A1, COL11A1, COL12A1, COL14A1, COL15A1, COL16A1, COL18A1, COL1A1, COL1A2, COL21A1, COL3A1, COL4A1, COL4A2, COL4A4, COL4A5, COL5A1, COL5A2, COL6A1, COL6A2, COL6A3, COL7A1, COL8A1, COL8A2, COLEC12, COPZ2, CORO1C, CORO2A, COX5A, COX7A1, CPE, CPED1, CPXM2, CREM, CRIM1, CRISPLD1, CRISPLD2, CRTC3, CRYAB, CSGALNACT1, CSGALNACT2, CSRP1, CSRP2, CTHRC1, CTNNA3, CTSE, CTSH, CTSK, CTSL, CXADR, CXCL12, CXCL14, CXCL17, CYB5A, CYB5R3, CYBRD1, CYC1, CYP1B1, CYP2C18, CYP2C9, CYS1, CYSTM1, DAB2, DACT1, DACT3, DCBLD2, DCHS1, DCLK1, DCN, DDAH1, DDC, DDR2, DDT, DDX60, DEGS1, DENND5A, DEPP1, DES, DGAT1, DHRS11, DIO2, DIP2C, DIXDC1, DKC1, DKK3, DLC1, DLGAP5, DMBT1, DMD, DNAAF9, DNAJB4, DNAJB5, DNER, DOCK11, DOCK4, DOK5, DPYSL2, DPYSL3, DSC2, DSE, DSEL, DSG2, DSP, DST, DSTN, DTNA, DUSP1, DUSP4, DYNC1LI2, DZIP1, E2F8, EBF1, ECM2, ECRG4, ECSCR, EDNRA, EFEMP1, EFEMP2, EHD2, EID1, EIF3K, EIF5A, EIF6, ELK3, ELOVL5, ELOVL6, EMCN, EMILIN1, EML1, EMP1, ENAH, ENG, ENO2, ENPEP, ENTPD1, ENTPD5, EOGT, EPAS1, EPB41L3, EPB41L4B, EPCAM, EPDR1, EPHA3, EPHA7, ERG, ERLN, ERMP1, ERRFI1, ESRP1, ESRP2, ETHE1, ETNK1, ETS1, ETV1, EZR, F13A1, F2R, F2RL1, F8, FABP1, FABP4, FAM13C, FAM171B, FAM20C, FAM229B, FAP, FAXC, FBL, FBLN1, FBLN2, FBLN5, FBN1, FBXL7, FBXO32, FCGR2A, FDFT1, FEN1, FERMT1, FERMT2, FEZ1, FGF13, FGF2, FGF7, FGFR1, FGL2, FHL1, FIBIN, FILIP1, FILIP1L, FKBP14, FKBP7, FLNA, FLNC, FLRT2, FMO1, FMO2, FMOD, FN1, FNBP1, FNDC1, FNDC3B, FOXA3, FOXF1, FOXF2, FOXP1, FOXP2, FOXQ1, FPR3, FRMD4A, FRMD6, FRY, FRZB, FSTL1, FTH1, FUCA1, FUT2, FXYD3, FXYD6, FZD1, FZD4, GABARAPL1, GADD45B, GALE, GAS1, GASK1B, GATA4, GATA6, GBA3, GCNT1, GEM, GFPT2, GFUS, GHR, GINS1, GJA1, GJC1, GKN1, GKN2, GLIPR1, GLIS2, GLIS3, GLT8D2, GLUL, GMDS, GNAI1, GNB4, GNE, GNG10, GNG11, GNG2, GOLGA8N, GOLM1, GPA33, GPC6, GPI, GPM6B, GPNMB, GPRASP1, GPX2, GPX8, GREM1, GRP, GSDMB, GSDME, GSKIP, GSN, GSTO2, GUCY1A1, GUCY1B1, GULP1, GXYLT2, GYG1, HACD1, HACD3, HACD4, HDAC1, HDGFL3, HECTD2, HEG1, HEY1, HIF1A, HIPK3, HMCN1, HMGA1, HMMR, HNF4A, HNF4G, HNRNPAB, HOOK1, HOOK3, HOPX, HOXA3, HOXA5, HOXB2, HOXB3, HSD11B1, HSD17B2, HSD17B4, HSP90AB1, HSPA1A, HSPA2, HSPA6, HSPB1, HSPB7, HSPB8, HSPD1, HSPG2, HTRA1, HYCC1, ID1, ID4, IDH1, IDS, IGF1, IGFBP3, IGFBP4, IGFBP5, IGFBP6, IGFBP7, IGH, IGK, IGLL5, IL11, IL17RD, IL1R1, IL1R2, IL24, IL6, IL6ST, IL7R, IMPDH2, INAVA, INHBA, INMT, IQCJ-SCHIP1, IQGAP2, IRAG1, IRF2BPL, IRX2, ISLR, ISM1, ITGA1, ITGA7, ITGA8, ITGA9, ITGAV, ITGB1, ITGB5, ITGB8, ITGBL1, ITIH5, ITPRIPL2, JAM2, JAM3, JAZF1, JCHAIN, JPH2, JPT1, KANK2, KATNAL1, KCNE4, KCNJ8, KCNK1, KCNMA1, KCNMB1, KCTD10, KCTD12, KCTD15, KLC1, KLF10, KLF12, KLF4, KLF7, KLF9, KLHL2, KLHL29, KLHL42, KLHL5, KPNA2, KRT18, KRT19, KRT20, KRT8, KRTCAP3, LAMA2, LAMA3, LAMA4, LAMB1, LAMC1, LARP6, LATS2, LAYN, LBH, LDB3, LEPR, LEPROT, LGALS1, LGR5, LHFPL6, LIMA1, LIX1L, LMO3, LMOD1, LOC728392, LOX, LOXL1, LOXL2, LPAR1, LPL, LPP, LRATD1, LRATD2, LRCH2, LRPPRC, LRRC17, LRRC32, LRRC66, LRRN4CL, LTBP1, LTBP2, LTF, LUM, LXN, LY6K, MACF1, MAD2L1, MAFB, MAGEH1, MAGI2, MAL2, MALL, MAMDC2, MAP1B, MAP2, MAP3K20, MAP7, MAP9, MAPK13, MARCKSL1, MARVELD1, MCAM, MCC, MCCC2, MCM2, MCM4, MDFIC, MEDAG, MEF2A, MEIS1, MEIS2, MEOX1, MEOX2, MFAP4, MFAP5, MGP, MGST1, MGST2, MIA, MICAL2, MICU3, MITF, MLF1, MLLT11, MMD, MMP16, MMP2, MN1, MOXD1, MPDZ, MPP7, MPPED2, MRAP2, MRAS, MRC1, MRC2, MRGPRF, MRPL12, MRPL15, MRPS12, MS4A7, MSANTD3-TMEFF1, MSN, MSRB3, MTCH2, MTCL1, MTHFD1, MTTP, MUCL3, MXRA5, MXRA7, MXRA8, MYADM, MYB, MYC, MYCT1, MYEF2, MYH10, MYH11, MYL6, MYL9, MYLK, MYO1A, MYO5A, MYO5B, MYO5C, MYOCD, MZB1, NACC2, NAP1L3, NAPRT, NAT1, NAT2, NAV3, NBEA, NCALD, NCAPG, NDC1, NDN, NDUFB9, NDUFS2, NDUFV1, NEGR1, NEK7, NEURL1B, NEXN, NFIC, NIBAN1, NID1, NID2, NME1, NOP16, NOTCH2, NOX4, NPTN, NQO1, NR2F1, NR2F2, NR3C1, NREP, NRK, NRP1, NRP2, NRXN3, NT5C3A, NT5E, NTS, NUAK1, NUPR1, NXN, OCLN, ODAM, ODC1, OGFRL1, OGN, OLFM4, OLFML1, OLFML2B, OLFML3, OLR1, OMD, OSBPL8, OSMR, OSTM1, OTC, OVOL2, PAICS, PALLD, PALM2AKAP2, PAM, PAPPA, PAQR8, PARVA, PBK, PBLD, PBX1, PBX3, PCDH18, PCDH7, PCK1, PCLAF, PCNA, PCOLCE, PCSK1, PDE10A, PDE1A, PDE3A, PDE5A, PDGFC, PDGFRA, PDGFRB, PDGFRL, PDHA1, PDIA3, PDK4, PDLIM3, PDPN, PDZRN3, PDZRN4, PEA15, PECAM1, PEG3, PENK, PFN2, PGC, PGCKA1, PGM5, PHB2, PHLDB2, PI15, PID1, PIGR, PIK3C2G, PIP4P2, PIP5K1B, PJA2, PKD2, PKIG, PKP2, PKP3, PLA2G4C, PLAAT2, PLAC9, PLAGL1, PLAU, PLCB1, PLEK2, PLEKHH2, PLEKHO1, PLLP, PLN, PLOD2, PLPPR4, PLS1, PLS3, PLSCR4, PLXDC2, PMEPA1, PMP22, PNMA1, PNMA8A, PODXL, POF1B, POPDC1, POPDC2, POSTN, PPARG, PPIC, PPP1R12A, PPP1R12B, PPP1R14A, PPP1R3C, PPP2R3A, PRAP1, PRDX2, PRELID1, PRELP, PREP, PRICKLE2, PRIMA1, PRKAR1A, PRKCA, PRKD1, PRKG1, PRNP, PROS1, PRR15L, PRRX1, PRSS23, PRSS3, PRUNE2, PRXL2C, PSAPL1, PSAT1, PSMB8, PTBP2, PTDSS1, PTGER3, PTGES, PTGFR, PTGIS, PTGS2, PTN, PTPN12, PTPN14, PTPRM, PTTG1, PUDP, PXDN, QKI, RAB11FIP1, RAB23, RAB25, RAB27B, RAB31, RAB34, RAI14, RAI2, RAMP1, RANBP1, RARRES1, RARRES2, RASD1, RASSF3, RASSF8, RBM24, RBM47, RBMS1, RBMS3, RBP2, RBPMS, RBPMS2, RCAN1, RCAN2, RCBTB2, RCC1, RDX, RECK, RECQL, REEP1, REEP3, RERG, REXO2, RFLNA, RFLNB, RFTN1, RGCC, RGMA, RGS2, RGS4, RGS5, RHOB, RHOBTB3, RHOJ, RHOQ, RHPN2, RIDA, RIMKLB, RIPK4, RNF144A, RNF150, RNF217, ROBO1, ROBO4, RORA, RPL8, RRM2, RSPH1, RSPO3, RTL8C, RTN4, RUNX1T1, RUVBL2, S100A14, S100A16, S100A4, S100P, S1PR3, SACK1B, SACK1D, SACK1H, SACS, SAMD4A, SASH1, SBSPON, SCD, SCG2, SCG5, SCN7A, SCRG1, SCRN1, SDC2, SDHA, SEC23A, SEL1L3, SELENBP1, SELENOM, SEMA3C, SERPINB1, SERPINB6, SERPINE1, SERPINE2, SERPINF1, SERPING1, SERPINH1, SERTAD4, SESTD1, SETBP1, SETD7, SFN, SFRP1, SFRP2, SFRP4, SFT2D1, SGCB, SGCD, SGCE, SGPP1, SGTB, SH3BGRL, SH3BP5, SH3PXD2A, SH3PXD2B, SH3RF3, SHMT2, SI, SKP2, SLC16A1, SLC16A4, SLC16A7, SLC24A3, SLC25A5, SLC26A3, SLC28A2, SLC2A3, SLC36A4, SLC44A4, SLC4A4, SLC7A2, SLC8A1, SLIT2, SLMAP, SMAD9, SMAGP, SMARCA1, SMIM24, SMIM3, SMOC2, SMPDL3A, SMPX, SMTN, SNAI2, SNRPD1, SOBP, SORBS1, SORBS2, SORD, SOSTDC1, SOX9, SPARC, SPARCL1, SPART, SPIN1, SPINT2, SPIRE1, SPOCK1, SPON1, SPP1, SRPK1, SRPX, SSBP2, SSPN, SSTR1, ST6GALNAC5, STAP2, STEAP3, STEAP4, STMN3, STOM, STON1, STX2, STXBP1, SUCLG1, SULF1, SULF2, SULT1B1, SULT1C2, SVEP1, SVIL, SYNC, SYNE1, SYNM, SYNPO, SYNPO2, SYT11, SYTL5, TAC1, TACC1, TAF9B, TAGLN, TAP1, TBCEL, TCEAL1, TCEAL2, TCEAL3, TCEAL4, TCEAL7, TCEAL8, TCEAL9, TCF4, TEAD1, TENT5A, TFF1, TFF2, TFPI2, TFRC, TGFB1I1, TGFB2, TGFB3, TGFBI, TGFBR1, TGFBR3, TGM2, THBD, THBS1, THBS2, THBS4, THY1, TIMP1, TIMP2, TIMP3, TLR2, TM4SF18, TMEM100, TMEM204, TMEM238L, TMEM245, TMEM35A, TMEM45A, TMEM45B, TMEM47, TMEM97, TMPRSS2, TMTC1, TMX4, TNC, TNFAIP6, TNFRSF11A, TNFRSF17, TNS1, TOP2A, TOR1AIP1, TPBG, TPD52, TPM1, TPM2, TPMT, TPST1, TPX2, TRIB1, TRIM6, TRIO, TRPC1, TSHZ3, TSPAN2, TSPAN6, TSPYL5, TST, TTC22, TTC28, TTC7B, TTK, TUBA1A, TUBB6, TUFM, TUSC3, TWIST1, TWIST2, TWSG1, TXNDC17, TXNIP, TYMS, TYRP1, UACA, UBE2C, UBE2E2, UBE2Q2, UBE2QL1, UCHL1, UCHL3, UGT1A1, UGT8, UQCR10, UQCRFS1, UQCRH, UTRN, VCAN, VCL, VGLL3, VIL1, VILL, VIM, VIP, VLDLR, VSIG1, VSIG2, VWF, WASF3, WFDC1, WIPF1, WLS, WNT5A, WSB1, WWC3, WWTR1, XDH, XK, YAP1, YPEL5, ZBTB20, ZBTB4, ZC2HC1A, ZCCHC24, ZEB2, ZFP36L1, ZFPM2, ZNF165, ZNF25, ZNF423, ZNF503, ZNF521, ZNF532, ZSCAN18, ZWINT

Column: Table_3.xlsx-Table_S3-The_kinases_associated_with_ITGB1
Caption: Click here for additional data file
Genes (230): ABL1, ABL2, ACTR2, ACVR2B, AKT1, AKT2, AKT3, ARAF, ATM, ATR, AURKA, AURKB, BCKDK, BLK, BLVRA, BMX, BRAF, BTK, CAMK1, CAMK1D, CAMK2A, CAMK2B, CAMK2D, CAMK2G, CAMK4, CDC42BPA, CDC42BPB, CDC7, CDK1, CDK14, CDK16, CDK19, CDK2, CDK3, CDK4, CDK5, CDK6, CDK7, CDK9, CHEK1, CHEK2, CHUK, CILK1, CIT, CLK1, CLK2, CLK3, CLK4, CSF1R, CSNK1A1, CSNK1D, CSNK1E, CSNK1G1, CSNK1G2, CSNK1G3, CSNK2A1, CSNK2A2, DAPK1, DAPK3, DMPK, DYRK2, DYRK3, EEF2K, EGFR, EIF2AK2, EPHA1, EPHA2, EPHA3, EPHA4, EPHA5, EPHA6, EPHA7, EPHA8, EPHB1, EPHB2, EPHB3, EPHB6, ERBB2, ERBB3, ERBB4, FGR, FLT1, FLT3, FYN, GRK1, GRK2, GRK3, GRK4, GRK5, GRK6, GRK7, GSK3A, GSK3B, GTF2F1, HCK, HIPK1, HIPK2, IKBKB, INSR, ITK, JAK2, JAK3, KDR, KIT, LATS1, LCK, LYN, MAK, MAP2K1, MAP2K2, MAP2K3, MAP2K4, MAP2K5, MAP2K6, MAP2K7, MAP3K2, MAP3K5, MAP3K7, MAP3K8, MAPK1, MAPK10, MAPK11, MAPK12, MAPK13, MAPK14, MAPK15, MAPK3, MAPK6, MAPK7, MAPK8, MAPK9, MAPKAPK2, MAPKAPK3, MAPKAPK5, MARK1, MARK2, MARK3, MARK4, MET, MINK1, MKNK2, MOK, MST1R, MTOR, MYLK, NEK1, NEK2, NEK4, NLK, NTRK1, NTRK2, NUAK1, NUAK2, PAK1, PAK2, PAK3, PAK4, PAK5, PAK6, PBK, PDGFRA, PDGFRB, PDK1, PDK2, PDK3, PDK4, PDPK1, PIM1, PIM2, PIM3, PKD1, PKD2, PKM, PLK1, PLK2, PLK3, PLK4, PRKAA1, PRKAA2, PRKACA, PRKACB, PRKACG, PRKCA, PRKCB, PRKCD, PRKCE, PRKCG, PRKCH, PRKCI, PRKCQ, PRKCZ, PRKD1, PRKD2, PRKDC, PRKG1, PRKG2, PTK6, RAF1, RET, ROCK1, ROCK2, RPS6KA1, RPS6KA2, RPS6KA3, RPS6KA5, RPS6KB1, RPS6KB2, SGK1, SGK2, SGK3, SRC, SRRM1, STK11, STK24, STK3, STK38, SYK, TBK1, TGFBR2, TLK1, TLK2, TRPM6, TTK, TXK, TYK2, UHMK1, VRK1, WNK1, WNK2, YES1

Column: Table_5.xlsx-Table_S5-Correlations_between_ITGB1_and_the_cuproptosis-related-gene_Spearman_analysis
Caption: Click here for additional data file
Genes (14): ATP7B, CDKN2A, DLAT, DLD, DLST, FDX1, GLS, ITGB1, LIAS, LIPT1, MTF1, PDHA1, PDHB, SLC31A1
